Paper: PMC10806268 (part 70 of 167)
Source: Rummagene, which extracts columns of genes from supplementary tables. Genes are given as human symbols even where the study used another organism, and not in the table's order.

Column: mmc5.xlsx-h_all_v2022_1_Hs_symbols-Unnamed_192
Genes (1002): AAK1, ABCC1, ABI3BP, ABL1, ABRAXAS1, ACADM, ACADSB, ACBD5, ACCS, ACE, ACSBG2, ADAM22, ADAM8, ADAM9, ADD3, ADH4, ADIPOQ, ADK, ADORA2A, ADORA3, ADRA1D, ADRA2B, AEBP1, AEN, AGAP3, AGBL4, AGER, AGO2, AGTR2, AIF1, AIM2, AK2, AK4, AKAP4, AKIRIN1, AKT1, AKT2, AKT3, ALAD, ALDH3B1, ALK, AMACR, AMER1, AMOT, ANK3, ANKRD2, ANKZF1, ANO1, ANO9, ANTKMT, ANXA1, ANXA6, AP2A1, AP3B1, AP3S1, APAF1, APLP1, APOA1, APOE, APP, APRT, AREG, ARHGAP44, ARHGEF2, ARHGEF5, ARL2BP, ARL8B, ARPC5, ARRB1, ARRB2, ASCL3, ASNSD1, ASZ1, ATCAY, ATF6B, ATG14, ATM, ATP1B1, ATP1B2, ATP2A3, ATP2B4, ATP5F1E, ATP5MC1, ATP6V0A4, ATP6V1B1, ATP6V1C1, ATP6V1H, ATP7A, ATP8A2, ATP8B1, AVP, B3GALT6, B4GALT3, BAD, BAX, BCAT1, BCL10, BCL2A1, BDKRB2, BDNF, BEST2, BFSP1, BGLAP, BID, BMP10, BMP2, BMP4, BMP7, BMPR2, BOLA1, BRAF, BRCA1, BRMS1, BST2, BTBD17, BTG2, BTRC, C2CD4B, C3AR1, C4B, CA11, CABYR, CACNA1S, CACNB1, CACNB2, CAMK2A, CAPZB, CARTPT, CASP2, CASP4, CASP8AP2, CASP9, CATSPER4, CAV2, CCAR2, CCDC88B, CCL1, CCL11, CCL13, CCL19, CCL24, CCL3, CCL3L1, CCL4, CCL5, CCL7, CCN1, CCN4, CCN6, CCR5, CCR6, CD163L1, CD27, CD28, CD44, CD59, CDYL, CELSR2, CEP170B, CEP19, CEP43, CER1, CFAP221, CFAP53, CHD5, CHEK2, CHMP4A, CHMP4C, CIDEB, CIITA, CITED1, CLASP2, CLDN1, CLDN12, CLDN14, CLDN19, CLEC4D, CLEC4E, CLEC7A, CLIC4, CLN8, CLTB, CMPK2, CNOT1, CNOT7, CNTFR, COL6A2, COL7A1, CORO1A, COX10, COX4I1, COX5A, COX6C, CPB2, CRK, CRKL, CRTC1, CRTC2, CRX, CRYAB, CSF1, CSF2RB, CSK, CSNK1A1L, CSNK1E, CSNK2B, CST4, CTBP1, CTNNB1, CTNND1, CTTN, CWH43, CX3CL1, CXCL3, CXCL9, CXCR2, CXCR4, CYB5A, CYBB, CYP11A1, CYP11B2, CYP1A1, CYP21A2, CYP4F11, CYP4F2, DACT1, DAP, DBF4B, DCP2, DDOST, DDX1, DDX3X, DDX41, DDX6, DEFB104A, DEFB110, DGKH, DHX36, DHX9, DLG5, DLL1, DLX4, DMRT1, DMRTC2, DNA2, DNAH5, DNAI3, DNAJB13, DOK1, DOK6, DPF2, DPY19L2, DPYD, DPYSL5, DRAXIN, DRC1, DRC11, DSG4, DTL, DUSP19, DVL2, DYNLT1, DZIP1, E2F3, ECE1, ECH1, EDEM1, EDN2, EDNRA, EFCAB7, EFNA3, EGF, EHD4, EIF1, EIF2B1, EIF4A3, EIF5AL1, ELOVL2, EMD, EME1, EML5, EMP2, ENG, EPHB2, EPN2, ERBB3, ERP29, ESRRA, ETV6, EVL, EXOC1, EXT2, EZH2, F11R, F2, FANCD2, FANCI, FBLL1, FBXL3, FBXL7, FBXW7, FCER1G, FCF1, FCGR2B, FEM1B, FERMT1, FES, FFAR3, FGA, FGD6, FGF13, FGF2, FGF20, FGF3, FGFR2, FGL1, FIS1, FKBP4, FKRP, FLNA, FLNB, FLRT3, FMN2, FN1, FOXB1, FOXJ1, FOXK1, FOXO1, FTSJ3, FURIN, FXYD5, FYN, FYRD1, G3BP2, GABRB3, GABRG3, GAK, GALNT3, GALP, GAPDHS, GBA2, GCH1, GCNT1, GEMIN8, GGT1, GHRL, GHSR, GIT1, GJA8, GLI3, GLP1R, GLRX, GLYCTK, GNAQ, GNG5, GNGT2, GOLPH3, GOSR2, GP1BB, GPC3, GPD1L, GPER1, GPLD1, GPR25, GRB10, GRIK2, GRIN2A, GRM2, GRM5, GSC, GSK3B, GSTO1, GTF2F2, GTF3C4, GUCA2A, GYG2, H1-0, H3C11, H4C14, H4C2, H4C5, HBA2, HDAC2, HDLBP, HES6, HFE, HGF, HIF1A, HJV, HLA-DQB2, HLA-F, HMBS, HNF1B, HNRNPD, HNRNPK, HNRNPL, HNRNPU, HOXA13, HOXC4, HP, HPCA, HPS1, HRAS, HSD17B10, HSPA1A, HSPA8, HSPB1, HTR1E, ICOS, IDE, IER5, IFI16, IFNA7, IFNL1, IFT20, IGF1R, IGF2R, IGFBP5, IGFBP6, IHH, IKBKB, IL12A, IL19, IL1B, IL1RAP, IL2, IL20RB, IL27RA, IL3, IL31RA, IL4R, IL6ST, ILDR1, INCENP, ING4, INHA, INPP5D, INS, IP6K2, IPPK, IQGAP1, IRAK4, IRS2, ITPKA, JDP2, JPH4, JUND, JUP, KCNA1, KCNA2, KCNB1, KCND2, KCNE1, KCNK15, KCNK17, KCNMA1, KCNMB1, KCTD6, KDM1A, KDM4D, KEL, KIAA0319, KIDINS220, KIF18A, KIF22, KIF23, KIF4A, KIF5B, KIN, KLF4, KLHL40, KLK5, KNTC1, KRT1, KRTAP1-5, KRTAP9-2, L3MBTL2, LACC1, LAMA5, LAMTOR1, LAMTOR3, LAS1L, LATS1, LEP, LETM1, LGALS14, LGR4, LIF, LILRA4, LIMA1, LIMK1, LIMK2, LIN7C, LINS1, LMNA, LPAR1, LPAR3, LPAR4, LPAR5, LRIG1, LRIG2, LRP1, LRP2, LRP4, LRP5, LRRK2, LTF, MAEL, MAFG, MAGEB16, MAGOHB, MAN1A1, MAP1A, MAP1LC3A, MAP2, MAP2K2, MAP2K3, MAP3K20, MAP3K7, MAP3K8, MAP4, MAP4K3, MAPK1, MAPK14, MAPK3, MAPK8, MAPK8IP3, MARK2, MAS1L, MATK, MAU2, MBOAT2, MCF2L, MCOLN3, MDK, MECP2, MED4, MEF2A, MEF2C, MERTK, MET, MGAT4B, MID1, MIF, MIS12, MIS18A, MKNK2, MLLT6, MLST8, MLXIPL, MME, MMP12, MMP14, MMP2, MMP26, MOGS, MPV17, MRPL34, MS4A6A, MSGN1, MSH6, MSN, MTLN, MTMR10, MTOR, MTPN, MTSS1, MYD88, MYH7, MYH9, MYL11, MYO1F, NADK, NAV2, NCK1, NCKIPSD, NCOA3, NCS1, NDUFB10, NDUFV2, NECTIN1, NEDD4, NEK7, NFAM1, NFYA, NGFR, NHLH2, NHLRC3, NLRP11, NME1, NME8, NNT, NOM1, NPC1, NPEPPS, NPHP4, NPHS1, NPPA, NR1H4, NRAS, NRIP1, NRP2, NSD2, NSDHL, NSFL1C, NSUN2, NUDT21, NUP37, NUP62, NUPR1, OFD1, OPRM1, OR10H1, OR13C9, OR1A2, OR1L3, OR1S2, OR4C6, OR4F3, OR51Q1, OR51V1, OR5D18, OR6B1, ORC1, OSBP, OTUB1, OTULINL, OTX1, P2RX4, P2RX7, P2RY12, PAH, PAK2, PAN3, PAQR3, PARS2, PAWR, PCDH11X, PCGF2, PCYT2, PDCD1LG2, PDCD4, PDE4D, PDGFRA, PDGFRB, PDLIM5, PDPK1, PDZD7, PER3, PGLYRP1, PHF10, PHIP, PHLDB2, PHLPP2, PHOSPHO1, PIEZO1, PIH1D1, PIK3CA, PIK3CB, PIK3CG, PIK3R1, PIN1, PIWIL4, PLA2G2F, PLA2G4E, PLAC8, PLAUR, PLCD1, PLEKHG5, PLK5, PLPPR5, PLXNB3, PML, PNPLA3, PNPLA8, POLRMT, POMC, POR, PPARGC1B, PPFIA3, PPIB, PPID, PPM1E, PPP1CA, PPP1CC, PPP1R12B, PPP1R3A, PPP1R9B, PPP2R1B, PRF1, PRICKLE4, PRIMPOL, PRKAA1, PRKACA, PRKACB, PRKACG, PRKAR1A, PRKCA, PRKCI, PRKCZ, PRKD2, PRKDC, PRMT6, PRSS55, PRSS57, PRXL2A, PSG5, PSMA6, PSMA8, PSMB11, PSMB3, PSMB8, PSMC1, PSMC3, PSMF1, PTEN, PTH, PTH2, PTPN11, PTPN12, PTPRC, PTPRN, PTPRN2, PTPRO, PTPRR, PTPRZ1, PYDC2, RAB11FIP2, RAB13, RAB3GAP1, RAB6B, RAB9B, RACGAP1, RAPGEF1, RARG, RARRES1, RB1CC1, RBM8A, RBPJ, RCC1, RCE1, RECQL, RETREG1, RFC2, RFWD3, RGS18, RHOC, RHOD, RHOG, RHOQ, RIOK2, RNF111, RNF152, RNF17, RNF2, RNF44, RNPS1, ROCK1, ROPN1, RPRD1B, RPS17, RPS29, RPS6, RPS7, RSBN1L, RSRC1, S100A4, S1PR3, SAFB2, SAMD4A, SARNP, SAXO1, SCARB2, SCN1B, SCN5A, SDC1, SDHAF2, SEC11A, SEC11C, SEC61A2, SELENOS, SEMA4A, SEPTIN1, SEPTIN8, SERP1, SERPINA11, SERPINA4, SETD2, SF3B3, SFI1, SFRP1, SGCG, SGPL1, SGSM3, SH2B3, SH3PXD2B, SHC1, SHH, SHISA6, SIN3A, SIRPA, SIRT1, SIRT2, SIRT4, SIRT7, SLAIN2, SLAMF1, SLC1A1, SLC20A1, SLC23A1, SLC25A12, SLC25A52, SLC25A6, SLC26A4, SLC26A5, SLC26A6, SLC29A4, SLC2A1, SLC2A3, SLC2A4, SLC2A8, SLC30A4, SLC32A1, SLC35G1, SLC37A1, SLC39A14, SLC43A1, SLC4A1, SLC5A5, SLC66A2, SLC6A6, SLC9A1, SLC9A3, SLCO1B3, SLITRK6, SMARCA5, SMG1, SMO, SNAI1, SNCA, SNX13, SNX16, SNX4, SOCS1, SOD1, SORBS2, SORT1, SOX10, SOX4, SPARC, SPART, SPATA22, SPATA24, SPHK1, SPHK2, SPI1, SPIRE2, SPOCK3, SPOUT1, SPTBN4, SQSTM1, SRCIN1, SRGN, SRI, SRSF7, SSBP1, ST6GALNAC1, ST8SIA2, STAP1, STAT1, STAT3, STC1, STEAP2, STK3, STOML2, STX16, STX4, STX8, STYXL1, SULT2B1, SUN1, SUV39H2, SVBP, SVIP, SYCE3, SYMPK, SYNJ1, SYS1, SYT3, TAC3, TAF7, TAP2, TAPT1, TBX2, TBX21, TCF7L2, TCL1A, TEAD1, TEKT5, TENT5A, TERB1, TEX15, TFAP4, TFPI, TGFBR2, TGM1, TGM5, TIAM2, TIMP1, TIPARP, TIPRL, TIRAP, TLE5, TLL1, TLR4, TMBIM6, TMEM14B, TMEM37, TMEM38A, TMEM39A, TMOD1, TMOD4, TMSB10, TMSB4X, TMT1B, TMTC3, TNF, TNFAIP1, TNFSF12, TNFSF14, TNFSF4, TNIK, TNRC6B, TP63, TP73, TPH2, TPM2, TPTE, TRAF1, TRAF2, TRAF6, TRH, TRIM62, TRIM65, TRIM71, TRIP6, TSG101, TSLIG3A, TST, TTBK2, TUBB8B, TULP3, TWIST1, TXLNA, TXNIP, UBB, UBE2I, UBE2L6, UBE3A, UBXN2A, UBXN4, UCP2, UGGT2, UNC80, UPF2, UPF3A, USF1, USH2A, USP17L11, USP4, USP9X, UTP25, VAMP8, VEGFA, VLDLR, VPS35L, VPS4A, VRK3, VSTM5, WASF1, WASHC2C, WDR1, WDR33, WDR6, WHAMM, WHRN, WNT3A, WNT7B, XPR1, YWHAE, YY1, ZACN, ZBTB38, ZDHHC17, ZFP36L1, ZNF112, ZNF280B, ZNF326, ZNF540, ZNF555, ZNF573, ZSWIM8

Column: mmc5.xlsx-h_all_v2022_1_Hs_symbols-Unnamed_193
Genes (992): ABCA1, ABCB10, ABCD3, ABHD16B, ABI3BP, ABRA, ABRAXAS2, ACADS, ACADVL, ACKR2, ACMSD, ACP5, ACTRT1, ACVR1, ADAM12, ADAM32, ADAM9, ADGRF5, ADIPOQ, ADIPOR1, ADNP, ADORA1, ADORA2B, ADRA2B, ADRB2, AGER, AGFG1, AHNAK, AIF1, AIF1L, AK7, AKAP5, AKR1C3, ALB, ALDH9A1, ALG8, ALK, AMBP, AMBRA1, AMDHD1, AMFR, AMOTL1, ANAPC11, ANG, ANGPT1, ANK2, ANKS6, ANTKMT, ANXA1, AOC1, AP3B1, APBB1, APC, APIP, APLF, APLNR, APLP2, APOA1, APOC1, APOH, APP, APPL2, ARAP3, ARF1, ARF6, ARGLU1, ARHGAP4, ARHGAP44, ARHGAP9, ARHGEF17, ARK2C, ARV1, ASIC2, ASS1, ATCAY, ATF1, ATOH7, ATP1B2, ATP1B3, ATP2A2, ATP2B1, ATP5MF, ATP6V1B2, ATP7A, ATP8B1, AURKA, AVPR1B, AXIN2, B2M, B3GNT4, BABAM2, BACE1, BACH1, BAIAP2, BAIAP3, BAX, BBS7, BCL2L1, BCL2L12, BID, BIN1, BIRC2, BLOC1S6, BMP2, BMP5, BMP6, BMPR1A, BPNT2, BRCA2, BRD7, BRF2, BRSK1, BRWD1, BSND, BSX, BTK, BTRC, BZW2, C11orf65, C2CD3, C3, C4BPA, C5, CABIN1, CABP2, CACNA1H, CACNB2, CACNB4, CACUL1, CAMK1, CAMK2B, CAMSAP3, CARMIL2, CAT, CATIP, CBX5, CCDC88C, CCL19, CCL2, CCL21, CCL23, CCL4, CCL5, CCL8, CCND1, CCR7, CCT5, CD248, CD74, CD80, CD84, CD9, CDAN1, CDC20, CDC25B, CDC26, CDC42EP1, CDK1, CDK19, CDKN1B, CEBPB, CENPO, CEP290, CEP68, CFAP161, CHCHD1, CHCHD6, CHMP1B, CHMP2A, CHRAC1, CHRM5, CHUK, CIAO2B, CIT, CKAP5, CLCA4, CLDN10, CLDN3, CLDN4, CLEC7A, CLEC9A, CLN3, CLN8, CLP1, CLRN1, CLTC, CNR1, CNTD1, COMMD8, CORO1C, COX15, COX5B, COX7A1, CPB2, CPEB2, CR1, CREB1, CREBL2, CRK, CRMP1, CRY1, CRYBA1, CSF1, CSF3, CSF3R, CSGALNACT1, CSN1S1, CSNK1D, CSNK1E, CSNK2B, CSPG4, CTBP2, CTNNA1, CTNND2, CUL2, CUL4A, CX3CL1, CXCL8, CYP1A2, CYP24A1, CYP2E1, CYTH3, DAB2IP, DAGLA, DAPK1, DBN1, DBNL, DCLK2, DCT, DCTN1, DDIT3, DDIT4, DDX3X, DDX6, DDX60, DEFB112, DGCR8, DGKQ, DHH, DHX38, DIMT1, DLD, DLG5, DLX5, DMRTB1, DNAAF4, DNAH6, DNAI4, DNPEP, DOCK3, DPF1, DPF2, DPP9, DRAXIN, DSCC1, DTNA, DUOXA2, DVL3, DYNC1H1, DYNLL2, DYNLT2B, E2F4, EDN1, EDNRA, EFEMP1, EFEMP2, EFNA4, EGF, EHD2, EID2B, EIF2AK3, EIF2B4, EIF2S3, EIF3E, ELANE, ELAPOR1, ELAVL1, ELK1, ELOVL3, EMP2, EMX2, ENDOD1, ENDOG, ENO2, ENPP3, ENPP7, EPHB3, EPRS1, EPS8, ERAP1, ERBB4, EREG, ERLIN1, ESRRB, ETF1, EXO5, EXOC2, EXOSC9, EXPH5, EYA1, EZH1, F2, F2R, F8A1, FADD, FASTK, FBXL12, FBXL7, FBXO32, FCGR1A, FGA, FGB, FGF1, FGF14, FGF18, FGF8, FGFBP3, FGFR4, FIGLA, FKBP4, FLNA, FOXC2, FOXF1, FOXF2, FOXM1, FOXO3, FOXO4, FOXP3, FPGS, FRMD7, FRRS1, FUOM, FUT4, FXR1, FXYD4, FZR1, G6PC2, G6PD, GAB1, GABRD, GABRP, GAL3ST3, GAP43, GAR1, GAS6, GATA3, GBF1, GBP7, GCDH, GCG, GCLC, GCM1, GCNT2, GFI1, GGA3, GIGYF2, GJB2, GLRA1, GLYCTK, GNA11, GNAI2, GNAI3, GNAL, GNAS, GNG7, GNL3, GNPDA2, GOPC, GP5, GPER1, GPR149, GPR174, GPR25, GPR35, GPR37, GPR37L1, GRB14, GRIN2C, GSK3A, GSK3B, GSN, GSTM2, GTF2H1, GTF3C3, GUCA2B, GYS2, H1-2, H2AC1, H2BC15, H3-3A, H3C10, H3C8, H4C12, H4C13, HACL2, HAUS5, HBB, HCN2, HCRT, HDAC1, HECW1, HFE, HIF1A, HIF1AN, HLA-A, HLA-DRA, HLA-G, HLX, HNRNPA2B1, HNRNPU, HOMER1, HOXC5, HRAS, HRC, HSD17B10, HSP90AA1, HSPA1B, HSPB1, HTR1B, HTR1D, HTR2A, HTT, HYAL1, IFI27L1, IFNA10, IFNA7, IFNA8, IFNE, IFNG, IGFBP2, IL10, IL12B, IL1B, IL1RN, IL2, IL33, IL38, IL4, IL6, IL7, ING2, INHBA, INSIG1, IP6K3, IQGAP3, IQSEC1, IRF1, IRS2, IRX3, ISYNA1, ITGA11, ITK, IWS1, JAK1, JAM2, JUP, KASH5, KAT2A, KCNA3, KCNA5, KCND3, KCNH2, KCNH4, KCNH7, KCNK5, KCNMB1, KCNN1, KCTD17, KDM1A, KDR, KEL, KIF15, KIF1A, KIF2A, KIFC1, KITLG, KMO, KNL1, KRT6A, KRTAP10-10, KRTAP24-1, KRTAP9-3, KTN1, L1CAM, L3MBTL3, LARS1, LCE3A, LGMN, LMNA, LMO1, LMOD3, LOX, LRFN5, LRIG2, LRP4, LRP5, LRRC52, LTA, LTK, MAGI2, MAN2A2, MAP1B, MAP2K5, MAP3K7, MAP4K4, MAPK1, MAPK3, MAPK8, MAPKAPK3, MAPT, MARCHF8, MARK2, MASTL, MBL2, MCUB, MEAF6, MEF2C, MEGF8, MET, METRN, METTL25B, MFAP2, MFAP4, MGMT, MILR1, MKRN3, MLH1, MNDA, MOB2, MOG, MRNIP, MRPL32, MRPL55, MRPS21, MSH2, MSH6, MSL2, MTA1, MTA2, MTF2, MTMR2, MTMR4, MTPAP, MUC1, MUC20, MUC4, MYADM, MYBPC1, MYCBP, MYCBP2, MYCN, MYF5, MYH11, MYH9, MYO18A, MYO7A, NAA10, NAIP, NCOA7, NDFIP1, NDNF, NDUFC1, NDUFV3, NEU4, NEUROD2, NFASC, NFKBIZ, NFYB, NKIRAS2, NKX3-1, NLGN1, NOCT, NOS3, NOTO, NPHP3, NR1D2, NR2F2, NR2F6, NR3C1, NRSN1, NSUN2, NSUN7, NTAN1, NTNG2, NTRK1, NUCLEOLIN, NUDT12, NUGGC, NUPR1, NVL, OBSL1, OCRL, ODAD1, ODC1, OGT, OLA1, OOEP, OPRM1, OR13D1, OR1A2, OR1L1, OR1S1, OR2F1, OR2F2, OR4E2, OR4P4, OR5AS1, OR8D1, OTX2, OVOL1, OXCT1, P2RX5, P2RY1, PACSIN1, PAFAH1B1, PAK2, PALM, PAM, PAWR, PCCA, PCID2, PCLO, PDCL3, PDE12, PDE7A, PDGFD, PDK1, PDPK1, PELP1, PER2, PFN2, PHYKPL, PID1, PIGZ, PIK3C2A, PIK3CA, PIK3CD, PIK3CG, PIK3R2, PIK3R6, PIP5K1C, PKD1, PKDCC, PKIA, PKN1, PKP3, PLA2G15, PLA2G4E, PLCL1, PLD6, PLEK, PLEKHA7, PLEKHG1, PLN, PLOD3, PLPP1, PNOC, PNPLA8, PON1, PPAN, PPAT, PPFIA2, PPM1A, PPM1B, PPP1CA, PPP1R3C, PPP1R9B, PPP2CA, PPP2R1A, PPP3R1, PPP4R3B, PPWD1, PRCP, PRDM14, PRDX2, PRELID1, PRKAA1, PRKACA, PRKACB, PRKACG, PRKAG2, PRKCB, PRKCD, PRKCH, PRKD2, PRKDC, PRKN, PRKRA, PRNP, PROK1, PRPF39, PRTG, PRXL2C, PSG11, PSMA1, PSMB4, PSMB9, PSMC2, PSMD1, PSMD12, PSME2, PSME4, PSPC1, PTHLH, PTK2, PTK2B, PTPRD, PTPRS, PTX3, PYGB, PYGL, QKI, RAB15, RAB1A, RAB20, RAB24, RAB3A, RAB40C, RAB5A, RABEP2, RACGAP1, RAE1, RANGAP1, RARRES2, RASA1, RASD1, RB1, RBM46, RBP4, RCC2, RCOR1, RENBP, RFC3, RFTN1, RFX6, RGCC, RGPD1, RGS14, RHEB, RHOC, RHOT2, RIF1, RIGI, RIT1, RND2, RPL3L, RPL6, RPRD1A, RPS13, RPS15, RPS19, RPS6, RPS6KA5, RPUSD3, RTCB, RTEL1, RTP4, RYR2, S100A12, SAMSN1, SARM1, SAXO2, SCGB1A1, SCIMP, SCN4B, SCX, SDC1, SEC22B, SEC24B, SEC24C, SEL1L, SELENOK, SEMA3B, SEMA4C, SERHL2, SERP1, SERPINA5, SERPINF2, SERPING1, SETD5, SF3B6, SFMBT1, SFRP2, SGO2, SHH, SHOX2, SIK1, SIMC1, SINHCAF, SIPA1L1, SIRT3, SLAMF1, SLC11A1, SLC1A2, SLC20A2, SLC25A47, SLC26A2, SLC2A14, SLC2A4, SLC2A5, SLC30A8, SLC38A9, SLC3A2, SLC44A4, SLC4A2, SLC50A1, SLC5A12, SLC6A1, SLC6A15, SLC6A7, SLC7A1, SLC9A5, SLC9A8, SLC9A9, SLIT1, SLIT2, SLN, SMAD4, SMAD7, SMC1A, SMPD3, SMPDL3B, SNAI1, SNAI2, SNCA, SNRPD1, SNX33, SOS1, SOX9, SPAAR, SPC24, SPDYA, SPHK1, SPI1, SPINK14, SPIRE1, SPOCK2, SRC, SREBF1, SRGAP1, SRGAP2, SRI, SRP54, SRPX2, SRXN1, SSTR4, ST3GAL1, ST8SIA4, STAM, STAT5A, STAT5B, STK3, STK4, STMN1, STMN3, STS, STX10, STX4, STXBP3, STYXL1, SULT1C2, SUN5, SUPT6H, SVIP, SWAP70, SWI5, SYNJ2, SYNJ2BP, SYT6, SYT7, SYTL4, TACSTD2, TADA2B, TAOK1, TAPT1, TBC1D32, TBX21, TBX5, TCAF1, TCF7L2, TCIM, TDG, TDRD1, TEK, TENT4B, TERB1, TERF1, TERT, TES, TEX11, TEX264, TFAP2A, TFAP2B, TFDP1, TFG, TGM1, TGM2, THBS1, THEMIS2, THRAP3, THSD4, TIMP1, TIMP2, TLCD4, TLL2, TLR9, TMEM266, TMEM38A, TMOD3, TNF, TNFAIP6, TNFRSF14, TNFSF11, TNFSF18, TNFSF4, TNFSF9, TOP2A, TOR1A, TP53, TRAF2, TRARG1, TRIB2, TRIM32, TRIM43, TRIM71, TRIM75, TRMT112, TRPC5, TRPM2, TRPM6, TRPV6, TRRAP, TSC1, TSC2, TTLL12, TUBB, TUBB4A, TUBGCP6, TWIST1, TXNDC12, UBA52, UBC, UBE2J2, UBE2L3, UBE2L5, UBE2NL, UBE3A, UBOX5, UBQLNL, UBXN1, USF3, USO1, USP13, USP17L1, USP2, USP9Y, VAMP4, VAPA, VAV1, VCP, VEGFA, VEGFB, VEZF1, VIL1, VPS13D, VPS29, VPS4B, VRK3, VTN, WAC, WASL, WDR47, WEE2, WFDC13, WHRN, WNT16, WNT7A, YY1, ZBTB1, ZBTB16, ZC3H3, ZC3HC1, ZDHHC20, ZDHHC5, ZFP36L2, ZFPM2, ZNF207, ZNF366, ZNF569, ZNF664, ZP1, ZP3

Column: mmc5.xlsx-h_all_v2022_1_Hs_symbols-Unnamed_194
Genes (992): AADAC, AASDH, AATF, ABCA1, ABCA13, ABCA3, ABCB4, ABCC8, ABCD4, ABCF3, ABHD5, ACADSB, ACSL1, ACSM4, ACTB, ACVRL1, ADA, ADAMDEC1, ADAMTS1, ADCY4, ADM, ADNP, ADRA1B, AGFG2, AGXT, AKAP6, AKT1, ALG12, ALKAL2, ALOX12, AMFR, AMH, AMY1A, ANGPTL3, ANK2, ANK3, ANO1, ANXA2, AP1S2, AP3B1, APEX1, APLNR, APOA1, APOA2, APOA4, APRT, ARF1, ARF6, ARHGAP26, ARHGEF15, ARHGEF16, ARHGEF19, ARHGEF4, ARHGEF7, ARID1A, ARL2BP, ARL6IP4, ARNT, ARRB2, ASAH1, ASB11, ASB2, ASCL1, ASIC1, ATAD5, ATP1A3, ATP1B3, ATP2B1, ATP5PB, ATP6V0C, ATP6V1A, ATP6V1E1, ATP6V1G2, ATP7B, ATRAID, AUH, AXIN1, B3GALT4, BACC1, BAX, BCAT1, BCL2, BCL2L2, BEST1, BEST3, BIN2, BLZF1, BMAL1, BMI1, BMP6, BMP8A, BMPR2, BNIP3, BOLL, BPGM, BRCA1, BRK1, BSG, BSN, BTG1, BTG2, BTN1A1, C1GALT1C1, C1QL3, C3AR1, C4BPB, C5AR1, C9orf72, CAB39L, CACNA1A, CACNA1C, CACNA1I, CACNB3, CADM4, CALCA, CALM2, CAMK2D, CAMK2N1, CAPRIN1, CAPZA1, CAPZA3, CARD16, CASK, CASP14, CATSPERB, CAV1, CBL, CBX7, CCDC154, CCDC8, CCL15, CCL16, CCL21, CCL24, CCL25, CCL26, CCL28, CCL3, CCL5, CCR6, CCR7, CCR8, CD109, CD38, CD59, CD74, CD81, CDC50A, CDC6, CDH1, CDH23, CDKL3, CEACAM19, CELF3, CENPH, CENPO, CEP120, CEP131, CEP76, CHADL, CHMP3, CHMP4C, CHRNA6, CHRNA9, CKB, CLASP2, CLCN3, CLDN3, CLDN4, CLDN7, CLDN8, CLEC4G, CLEC5A, CLIC3, CLU, CNIH2, CNR2, COL4A1, COP1, CORO1C, COX7A2, CPT1A, CRB3, CRCP, CREB1, CRKL, CRTAM, CRTC1, CRX, CRYAB, CSF1, CSF2, CST1, CTBP2, CTNNB1, CTSH, CTTN, CUBN, CUL4A, CXCL10, CXCL9, CYBA, CYFIP1, CYP11B1, CYP1B1, CYP21A2, CYP26A1, CYP27B1, CYRIB, CYTH1, DACT2, DAPK3, DAZAP1, DBNL, DCC, DCTN1, DCX, DDX4, DDX46, DDX5, DEFA5, DEFB113, DEFB114, DEK, DENND2B, DHX36, DHX9, DICER1, DKC1, DLG4, DLX6, DMRTA2, DNAH8, DNAI7, DNAJA1, DNAJA4, DNAJB9, DNAJC9, DNM2, DOC2A, DPY19L3, DR1, DRD1, DUSP29, DUSP4, DVL3, E2F4, E2F5, E2F7, ECT2, EDNRA, EFNA1, EFNA5, EGFR, EGR2, EHMT1, EIF2B3, EIF4H, EIPR1, ELANE, ELK3, ELOVL5, EN1, ENDOG, ENPP2, ENPP7, EP300, EPHA1, EPHA2, EPHA4, EPHB4, ERBB2, ERCC1, ERGIC1, ESR1, ESRRG, EXOSC5, EXOSC6, EXOSC7, EYA3, EYA4, EZH2, EZR, F2RL1, F5, FA2H, FADD, FAF2, FANCC, FASN, FBXO15, FBXW7, FCER1G, FCGR2B, FCGR3A, FCHO1, FCHSD2, FDX1, FFAR3, FGA, FGB, FGD3, FGD4, FGF13, FGF16, FGF2, FGF9, FHL1, FITM1, FKBP1B, FKBP4, FLT3, FMR1, FOXC1, FOXC2, FOXF2, FOXK2, FOXO3, FOXP3, FRAT2, FSCN3, FSHR, FUT7, FYN, GABRE, GABRR1, GADD45A, GALNT14, GALNT16, GATA4, GBA2, GCK, GDPD3, GFRA3, GFUS, GGTA1, GIGYF2, GJB3, GLIPR1L2, GLIS1, GMFB, GMNN, GNB2, GNG10, GNG5, GORASP1, GP9, GPAT2, GPATCH1, GPC2, GPD1, GPD1L, GPR31, GPR65, GPSM2, GPT, GPX1, GREM1, GRIK3, GRM5, GSK3A, GSK3B, GTF2A1, GTF2F2, GTF2H2, GUCY1A1, H1-3, H2BC14, H3C12, H3C14, H4C14, HADH, HAND1, HAND2, HAUS2, HAUS7, HBD, HDAC8, HDGF, HEG1, HELLS, HEPACAM2, HESX1, HEY1, HFE, HGF, HID1, HIP1, HIP1R, HIPK2, HJV, HLA-DPB1, HLA-DRB1, HMCES, HMGB1, HMX2, HNF4A, HOXC6, HPN, HS1BP3, HSD17B12, HSF1, HSP90AB1, HSPA1A, HSPA2, HTR3A, HTR3E, HTRA2, HYAL2, IAPP, IFIT1B, IFNA10, IFNGR1, IFT122, IGF2, IGSF11, IKBKG, IL10, IL12RB1, IL13RA2, IL2, IL27RA, IL2RA, IL34, IL36RN, IL4R, IL6, IL6ST, IL7, IL7R, IL9, ILK, ING3, INHBA, INPP5D, INPP5K, IRF9, IRS2, ISG20, ITGB1, ITPKC, IVD, IWS1, JAK3, KASH5, KAT2A, KCNA1, KCNB1, KCNE1, KCNF1, KCNH3, KCNJ10, KCNJ11, KCNN1, KCNN4, KCNQ1, KDM4C, KIF20B, KIF3C, KIFC3, KIT, KITLG, KLF5, KLHL25, KMT2E, KMT5C, KNG1, KPNB1, KRT28, KRTAP12-2, KRTAP27-1, KRTAP9-8, LAMA3, LAMB2, LAMTOR2, LARGE1, LARP4B, LARS1, LATS2, LCE3B, LCK, LCP1, LEMD3, LGALS8, LGR4, LHX3, LILRA5, LIMK2, LINGO4, LMO2, LMOD1, LPA, LPCAT2, LPIN1, LRFN5, LRP1, LRP6, LRRC32, LRRC8D, LRSAM1, LSS, LTBR, LY75, MAEL, MAN2A1, MAP2, MAP2K4, MAP3K3, MAP3K7, MAP3K8, MAPK15, MAPK3, MAPRE1, MARK1, MAST2, MCHR1, MDFI, MECP2, MEF2C, MEF2D, MEIOC, MEIS1, MESD, MFN2, MIP, MMP14, MOAP1, MORC3, MRC1, MRPL11, MRPL50, MRPS18C, MRPS23, MRPS27, MSH2, MSR1, MTA1, MTFR1, MTMR3, MTPN, MUL1, MXRA5, MYBPC2, MYC, MYCBP2, MYD88, MYF5, MYH11, MYL2, MYO1B, MYOCD, MZT1, NAA10, NAA60, NANOS2, NBEAL2, NBL1, NCAN, NCF2, NCK1, NCOA1, NDEL1, NDUFA13, NDUFC2, NDUFS7, NFATC4, NFYC, NGDN, NHERF1, NKIRAS1, NKX2-8, NLGN3, NLGN4Y, NMI, NOD2, NODAL, NOG, NOS1, NPHS2, NPLOC4, NPM1, NPPB, NPSR1, NPTN, NR4A3, NREP, NSD2, NSMCE3, NSMF, NUDT7, NUP93, NUP98, OBSL1, OLFML2B, OPHN1, OPRD1, OR1J2, OR2B6, OR2Y1, OR4C15, OR4E1, OR52B4, OR8D2, OR8D4, OR8J3, OR8K5, OR9Q1, OTOP1, OTUB2, OTUD7A, OTX2, OVOL1, OXTR, P2RX7, P2RY1, P2RY6, P4HA2, PAFAH1B1, PAG1, PAK3, PALS1, PANK4, PARP1, PATL2, PAX6, PAXIP1, PBK, PBRM1, PBX1, PCBD1, PCCB, PCNT, PCSK6, PCSK7, PDE9A, PDGFA, PDK3, PDLIM1, PDX1, PECAM1, PELI1, PENK, PGM2L1, PIERCE1, PIGQ, PIH1D2, PIK3R5, PIN1, PIP4K2A, PKD2, PKP2, PLA2G10, PLA2G2D, PLCB2, PLCG1, PLEC, PLEK, PLEKHA7, PLET1, PLPP2, PLXNA3, PLXND1, PMEL, PMF1, PMM1, POLD1, POLR2D, POPDC2, POT1, POU4F2, PPARG, PPP1CA, PPP1CC, PPP1R12A, PPP1R15B, PPP1R36, PPP1R3D, PPP2R1A, PPP2R1B, PPP2R2A, PRAG1, PRDM9, PRKAA2, PRKCA, PRKCB, PRKCE, PRKD2, PRKX, PRM1, PRMT1, PRMT2, PROC, PROX1, PSMB3, PSMB5, PTDSS2, PTGDR, PTGR3, PTH, PTH1R, PTK2, PTK2B, PTPN23, PTPN9, PTPRE, PTPRN, PTPRZ1, PVR, PWWP2B, PYGL, RAB11FIP5, RAB23, RAB30, RAB5A, RABGEF1, RABGGTA, RAC2, RACGAP1, RAF1, RAP1GDS1, RAP2C, RAPGEFL1, RARG, RASGRP1, RASSF5, RB1, RBBP8, RBM22, RBPJ, REG3G, RETSAT, REV3L, RFC4, RHOA, RHOF, RHOJ, RIPK2, RNASET2, RND3, RNF111, RNF168, RNF220, RNF8, ROBO1, ROCK1, ROCK2, RPL28, RPL36, RPS20, RPS21, RSPH9, RTN4R, RUVBL1, RUVBL2, RWDD1, RYR2, S100A1, S100A13, S100A9, S100G, S1PR1, SAMD14, SCAMP1, SCN5A, SCP2D1, SDC1, SDC3, SDSL, SEC31A, SELENOK, SEPTIN5, SERBP1, SERPINA12, SERPINA5, SERPINA6, SESN1, SETX, SGK1, SGMS1, SGPP2, SH2B1, SH3BP1, SH3KBP1, SHC2, SHFL, SIRT1, SIX1, SKAP2, SKI, SKOR1, SLAMF8, SLC12A1, SLC17A8, SLC1A1, SLC1A3, SLC25A1, SLC25A12, SLC25A23, SLC26A4, SLC2A4, SLC30A10, SLC33A1, SLC34A3, SLC35B4, SLC36A2, SLC39A8, SLC40A1, SLC45A3, SLC4A1, SLC5A1, SLC5A8, SLC6A2, SLC6A3, SLC6A8, SLC7A11, SLC7A5, SLF2, SLIT3, SLITRK2, SLX1B, SMAD3, SMAP2, SMARCA2, SMG7, SMG8, SNCA, SND1, SNX10, SNX3, SNX6, SOCS3, SOCS4, SOCS6, SOS1, SOSTDC1, SOX10, SOX17, SOX8, SP1, SPATA24, SPATA46, SPHK1, SPI1, SRC, SREK1, SREK1IP1, SRF, SRPX, SRRM2, SRSF8, SSNA1, SSTR5, ST6GALNAC1, ST6GALNAC6, STAT6, STAU2, STC1, STK11, STK3, STK4, STXBP6, SULT1A4, SUMO1, SUPT3H, SVIP, SYNGR1, SYT7, TAF1, TAF4B, TALDO1, TAS2R16, TATDN1, TBC1D17, TBC1D21, TBC1D22A, TBPL1, TBX1, TBXT, TCP10L, TEKT5, TERB1, TERF2, TEX14, TFAP2A, TFDP1, TFDP2, TFDP3, TFRC, TGFB3, TGFBR2, TGM3, THBS4, THOC2, THY1, TICAM2, TIMELESS, TIMP2, TIMP3, TKT, TLN2, TLR1, TLR9, TMBIM6, TMCO1, TMEM127, TMEM161A, TMOD2, TMPRSS2, TMSB10, TNFAIP3, TNFRSF11A, TNFRSF14, TNFRSF4, TNIP2, TNKS, TNP1, TOMM20, TOMM5, TP53TG5, TPK1, TPR, TRA2B, TRAF3, TRAM1L1, TRIM32, TRIM39, TRIM40, TRIM54, TRIM77, TRMO, TRMT10A, TRNT1, TRPC1, TRRAP, TTC36, TTLL13, TUBA3C, TUBA4B, TUT1, TXN, UBA6, UBE2K, UBE2S, UBE3A, UBQLN1, UBXN6, UCMA, UMODL1, UMPS, UNC13D, UPB1, URI1, USH1G, USP17L27, USP27X, USP28, USP43, USP7, VAV2, VCL, VCX, VDAC1, VEGFA, VEGFC, VEGFD, VPS13C, VPS16, VPS50, WASL, WDR45B, WDR48, WDR81, WFS1, WIZ, WNT1, WNT7A, XCL1, XDH, YBX3, YWHAH, ZBTB7B, ZCCHC14, ZCRB1, ZFAND2A, ZFP90, ZMIZ1, ZNF248, ZNF365, ZNF449, ZNF57, ZNF570, ZP2

Column: mmc5.xlsx-h_all_v2022_1_Hs_symbols-Unnamed_195
Genes (990): AADAT, AASDH, ABCA3, ABCC11, ABCD1, ABCG1, ABHD16A, ABL1, ABRA, ACKR1, ACKR2, ACKR4, ACO1, ACOX1, ACSS1, ACTB, ACTN3, ADAM17, ADAMTS1, ADAMTS5, ADH7, ADM, ADM2, ADNP, ADRA1A, ADRA2A, ADRB1, AGA, AGO1, AKR1C3, AKT2, ALAS1, ALDH1A2, ALDH4A1, ALOX5, AMIGO3, AMN, AMY1B, ANK2, ANO9, ANXA1, AP1G2, AP1S2, AP1S3, AP2M1, AP3B1, AP3D1, APAF1, APC, APEH, APEX1, APEX2, APIP, APOA4, APOBEC2, APOC1, APOC2, APOE, APPL1, AR, ARAP3, ARHGAP1, ARHGAP18, ARHGAP31, ARHGAP6, ARHGDIB, ARHGEF3, ARID1A, ARID2, ARID4A, ARL5C, ARL6IP1, ARNT, ARPC2, ARPC3, ASAP1, ASB5, ATG12, ATG13, ATOH8, ATP11B, ATP13A2, ATP1A3, ATP1B4, ATP2A3, ATP2B4, ATP5F1B, ATP5MC1, ATP6V0B, ATP6V0E2, ATP6V1B1, ATP7A, AURKB, AVPR1A, AXIN2, AXL, AZU1, B3GALNT1, B9D1, BACE1, BAD, BBS1, BCL3, BCL7A, BDKRB2, BECN1, BID, BLOC1S3, BMP10, BMP2, BMP7, BMPER, BNC1, BPI, BPTF, BRCA2, BST1, BTRC, C1QL4, C20orf173, C5, CABP1, CACNA1H, CACNB4, CACNG2, CADPS, CALM1, CALM3, CAMKMT, CAPN2, CASP3, CASP8, CAV1, CBLC, CBS, CBY1, CCAR2, CCDC57, CCL2, CCL23, CCL3L1, CCL4, CCL7, CCNA1, CCNL2, CCR2, CCR7, CD177, CD1C, CD2AP, CD300LF, CD40, CD55, CD5L, CD80, CDC20, CDC27, CDC5L, CDK1, CDK11B, CDK16, CDK5RAP2, CDY2A, CDY2B, CELA1, CEP164, CEP43, CERS5, CFAP251, CFAP69, CFAP95, CFLAR, CFP, CHD7, CHID1, CHMP3, CHMP4A, CHMP6, CHRDL2, CIDEA, CLCN4, CLDN3, CLDN6, CLEC3B, CLIC4, CLINT1, CLIP1, CLN3, CLNS1A, CNIH3, CNOT10, CNTF, CNTN2, CNTNAP2, COL6A6, CPEB4, CR1, CREB1, CREB3L4, CRNKL1, CRTC2, CSF1, CSF1R, CSF3, CSK, CSMD1, CSNK1D, CSNK1E, CSNK2A1, CSNK2B, CSPG4, CTDSP1, CTNNB1, CTTN, CX3CL1, CX3CR1, CXCL10, CXCL11, CXCL12, CXCL6, CXCR4, CYBA, CYCS, CYP11B2, CYP27A1, CYP2A6, CYTL1, DAGLB, DAPK1, DAXX, DBI, DBN1, DCAF4L2, DCLRE1B, DCP2, DCUN1D3, DDA1, DDIT3, DDR1, DDX51, DDX6, DEFB114, DHPS, DHX15, DLL1, DLL4, DMRT1, DMRTA1, DNA2, DNAAF3, DNAH1, DNAH2, DNAH9, DNAJC6, DOCK1, DRD2, DYDC1, DYNLL1, E2F2, E2F6, EBF2, ECH1, EDN1, EDNRB, EED, EFNA3, EFNB1, EGF, EGFL6, EGFR, EHD4, EIF2AK4, EIF2B2, EIF2B4, EIF4A1, EIF6, ELANE, ELK1, ELOVL6, EMP2, ENDOG, ENG, ENTPD7, EOMES, EP300, EP400, EPAS1, EPHA2, EPHA3, EPHB6, ERCC2, ERO1A, ESPN, ESR1, ETS1, EVPLL, EXOSC7, EYA1, EZH2, F2RL2, F8, FABP6, FANCC, FANCD2, FARSA, FAS, FBLIM1, FBXL13, FBXL20, FBXL7, FBXO39, FBXO4, FBXO6, FBXW8, FCGR3A, FCGRT, FCHO1, FDXR, FEM1A, FERMT1, FEZ1, FFAR4, FGB, FGF10, FGF12, FGF7, FGFR4, FITM2, FKBP1A, FLCN, FLNA, FOLR1, FOXD1, FOXG1, FOXK2, FOXO1, FRRS1L, FUZ, FXYD2, FZD5, GABRG1, GABRQ, GABRR2, GAL, GAP43, GATA5, GATAD2A, GBA1, GCNT3, GFI1B, GGT7, GID8, GK, GLIPR2, GLRB, GLUL, GNAI1, GNE, GNG11, GNG8, GOLPH3, GPC5, GPLD1, GPM6B, GPR151, GPR27, GPR32, GPS1, GRAMD1C, GRAMD4, GRB2, GREM1, GRIK5, GRIN1, GRIP1, GRIP2, GRM2, GRM7, GSC, GSK3B, GSPT1, GSTK1, GSTP1, GTF2A2, GTF2E1, GTF2H1, GTF2H2, GTF2H3, GUCY1A1, GUCY1B1, H1-0, H1-4, H2BC8, H3C10, H3C15, HBE1, HCRT, HDAC3, HDGFL2, HEYL, HFE, HGF, HIF1A, HK3, HLA-DQB1, HLA-DRB3, HLA-F, HMOX1, HOXC8, HS6ST3, HSD17B1, HSP90AA1, HSPA1A, HSPA1B, HTATIP2, HTR1B, HTR2A, HTR2B, HTRA2, ID1, IFNA13, IFNA7, IFNL1, IFT172, IFT46, IGF1R, IL10, IL10RB, IL13RA2, IL15, IL18, IL1A, IL1B, IL2RB, IL33, IL36A, IL36R, IL4I1, IL5, IL9, IMPACT, IMPDH1, IMPG1, ING1, INHBB, INO80C, INPP4A, INPP5K, INSIG1, INSIG2, INSM1, IPO9, IQSEC2, IRAG2, IRF1, IRF8, IRS1, IRX2, ITGA8, ITGB1BP1, JADE3, JAGN1, JMJD6, JPT1, KAT6A, KCNA2, KCNA5, KCNB1, KCNH2, KCNJ10, KCNJ11, KCNK3, KCNMB3, KCNN2, KCNQ1, KCNQ4, KCTD2, KDM2A, KDM5A, KIAA0319, KIF14, KIF5A, KIF5B, KIFAP3, KIRREL3, KLF4, KLHL25, KLK14, KLRC2, KMO, KPNA7, KRAS, KRTAP1-3, KRTAP17-1, LAG3, LAMB2, LAMB3, LAMC1, LAP3, LAPTM5, LCE3C, LCN2, LEMD2, LGALS3, LGI4, LGR6, LMAN2L, LMOD2, LPAR1, LPAR4, LRIF1, LRP4, LRP5, LRP8, LRRC8D, LTBR, LTF, LYN, MACROH2A1, MADCAM1, MAGEA2B, MAGEA3, MAGOHB, MAN1B1, MAN2B1, MAP1LC3C, MAP2K1, MAP2K4, MAP3K1, MAP3K13, MAPK3, MAPK8IP1, MAPT, MED13, MED25, MEF2C, MEFV, MEIOC, MEIS2, MEN1, MEOX2, MEPCE, MESP1, METTL3, MIB2, MICU1, MIEF2, MIF, MITF, MLH1, MLYCD, MMP1, MMP2, MNS1, MON1B, MOSPD2, MR1, MRPL23, MRPL9, MSN, MSTN, MT3, MTA1, MTMR2, MTNR1B, MTOR, MTREX, MTRF1, MTUS1, MUC7, MYB, MYBL2, MYBPC3, MYO1E, MYOC, MYOM2, MYOZ2, NAP1L5, NASP, NCAPG, NCAPH2, NCF4, NDFIP1, NDUFB11, NDUFB7, NDUFS1, NEB, NEDD4L, NEDD9, NEK2, NEK7, NEURL1, NFAM1, NFE2L2, NFKB1, NGF, NLN, NLRP3, NNAT, NOL6, NOS1, NOTUM, NOX4, NPR1, NPS, NRDE2, NRP2, NSG1, NTNG1, NUDT9, NUP58, NUPR1, NXT1, OAS3, ONECUT3, OPRK1, OR13C5, OR1J4, OR4A15, OR4D1, OR52I2, OR5F1, OR5I1, OR5T2, OR8B4, OR8U3, OTOGL, OTOP1, OTP, P2RY1, PAFAH1B1, PAPSS2, PARD6A, PARP4, PASK, PAX2, PAX6, PBLD, PCID2, PCK1, PCSK6, PDE8A, PDGFA, PDGFB, PDLIM2, PDLIM5, PECAM1, PENK, PER2, PEX2, PFN1, PGM2, PHF13, PI15, PI4K2A, PIGX, PIK3R6, PITPNM1, PKIA, PKLR, PKN1, PKP1, PLA2G1B, PLA2G3, PLA2G4E, PLCB1, PLCG2, PLCZ1, PLEKHA5, PLEKHG3, PLK1, PLPP3, PLXNB2, PM20D1, PMS1, PNPLA3, POLR2A, POLR2B, POLR2C, POLR2G, POLR3B, PPARA, PPCDC, PPFIA2, PPM1F, PPP1R15A, PPP2R3A, PPP3CA, PPP3CB, PRCP, PRELID3A, PRICKLE1, PRKAA1, PRKCB, PRKD1, PRKDC, PRKG1, PRKN, PRM2, PRORP, PROX1, PSEN1, PSMA6, PSMB10, PSMB4, PSMB5, PSMB6, PSMD12, PSMD13, PSMD6, PSME4, PSTPIP1, PTH2R, PTK2B, PTK7, PTN, PTPN20, PTPRF, PTPRN2, PTTG1IP, PYGM, PYROXD1, QSOX1, RAB11A, RAB11FIP1, RAB13, RAB27A, RAB8B, RABEP2, RABGAP1L, RABL3, RAC3, RAD51, RAD9A, RAPGEF6, RASA3, RBL1, RBM20, RBM38, RCC2, RELN, RESF1, RFC5, RGPD4, RHOA, RHOBTB2, RIC3, RING1, RIOK2, RIPK2, ROBO2, RPL10A, RPL22, RPL28, RPL41, RPLP0, RPRD2, RPS24, RPS27L, RPS6KA1, RPUSD2, RRM2B, RTKN2, RUFY3, RUNDC1, S100B, SAP130, SARM1, SARS2, SCN1B, SCO2, SCYL1, SDCBP, SELENOW, SEMA6D, SEPTIN4, SERPINA7, SERPINB3, SERPINF1, SET, SFRP1, SGSM3, SH3RF2, SH3TC2, SHB, SIL1, SIRT7, SKI, SLC12A2, SLC16A2, SLC1A2, SLC1A4, SLC22A14, SLC25A41, SLC25A46, SLC2A1, SLC2A14, SLC30A1, SLC39A4, SLC44A4, SLC4A2, SLC4A3, SLC5A3, SLC5A5, SLC6A2, SLC6A3, SLC6A9, SLC7A5, SLC8B1, SLC9A1, SLC9B2, SLC9C1, SLCO2A1, SLIT2, SLPI, SLX1B, SMAD4, SMARCA4, SNRPF, SNX18, SOCS1, SOD1, SOD2, SOD3, SOX11, SOX15, SOX4, SPACA3, SPAG6, SPARC, SPEF1, SPINK1, SPINK5, SPP1, SPPL3, SPTBN4, SPTSSA, SRD5A1, SRD5A3, SRGAP2, SRP54, SSB, SSNA1, SSR2, SSTR2, ST6GAL1, STAB1, STAT3, STIMATE, STIP1, STK39, STK4, STMN1, STX1A, STX4, STXBP6, SUDS3, SULF1, SUOX, SYAP1, SYCE2, SYCP1, SYDE1, SYNJ2BP, SYT8, SYTL2, TACR2, TAF12, TAF7, TAPBP, TBC1D10C, TBC1D15, TBC1D2, TBC1D21, TBC1D7, TBK1, TBX1, TCF21, TCHH, TENT5D, TERT, TET3, TGFA, TGFB1, TGFB2, TGFBR2, TGM2, TH, THAP11, THRB, TIMP3, TIMP4, TIPIN, TLR2, TMEM165, TMEM230, TMEM41B, TMEM87A, TNC, TNFAIP3, TNFAIP8, TNFRSF10B, TNFRSF11A, TNFRSF12A, TNRC6B, TOP2A, TOR1B, TP53, TRAF5, TRAF6, TREM2, TRIM32, TRIM35, TRIM60, TRIM61, TRIM62, TRIM63, TRIM71, TRIP11, TRMO, TRPC3, TRPC4AP, TRPM1, TRPM4, TRPV4, TRUB1, TSG101, TTK, TUB, TUBGCP4, TYRO3, UBA52, UBQLN4, UCHL5, UCN, ULK1, USP17L4, USP6, USP9X, UTP18, UTP3, UTRN, UXT, VAMP7, VCL, VCPKMT, VCX, VDAC2, VDR, VEGFC, VGF, VIP, VPS11, VPS18, VPS52, VTI1A, WAC, WAPL, WBP4, WDR1, WDTC1, WEE1, WFIKKN2, WFS1, WNK1, WNT10B, WNT2, WNT3A, WNT4, WNT5A, WTIP, XCL2, XIRP1, XPC, XRCC5, ZBTB49, ZBTB7B, ZC3H12D, ZDHHC20, ZDHHC24, ZFP90, ZFYVE1, ZMIZ2, ZNF385A, ZNF445, ZNF449, ZNF785, ZP3, ZRANB3, ZWILCH
